Paper: PMC8281051 (part 2 of 3)
Source: Rummagene, which extracts columns of genes from supplementary tables. Genes are given as human symbols even where the study used another organism, and not in the table's order.

Column: Table_1.XLSX-dataset-Unnamed_2
Caption: overview of data from all papers included in the analysis can be found in **Supplementary Table 1**  Transcriptomic data included in the comparative bioinformatic study. Data were retrieved from the Gene Expression Omnibs (GEO) repository, if possible, or from the Supplementary Material provided with the publication. A cut-off of p-value < 0.05 was considered as significant. In two publications, with a greater number of identified genes, we set a cut-off of p-value < 0.001  Click here for additional data file
Genes (7): CACNA1A, ATN1, HTT, TBP, AR, ATXN7, ATXN1

Column: Table_1.XLSX-dataset-HUMAN
Genes (46): POSTN, HOXB6, SFRP4, CDKN1A, SDSL, ACTA1, MAGEA1, CLEC2A, SAMD5, SERPINB4, HTT, LDHC, MMP28, STING1, B3GALT2, PRRX1, GLT6D1, FOSL1, MAGEA8, LAMP5, PITX1, ZNF300, COL3A1, TP53, LTF, PAX8, FOXF2, IL7R, EDA2R, GATA4, TMSB15A, TBX18, ABI3BP, RPS27L, SPATA18, PIK3R2, ZNF662, PPP1R17, HAND1, OTOF, SOX17, CNTNAP3B, MYBPH, ALPG, TBX15, MLIP

Column: Table_1.XLSX-dataset-Unnamed_11
Genes (236): OR5A2, GIMAP7, ABHD12B, NPTX1, CABYR, HOXB3, SEC14L2, KHDC3L, ABCA12, ZNF835, MMP26, PKIB, DEDD, PCDHA13, LHX4, ARHGAP24, NKX3-2, OR2T12, ZBTB37, CD37, DISC1, DNAAF5, MOCS2, LRRK2, PYDC1, OR51B6, NPM2, PCSK6, DND1, RPS4Y1, C19orf33, PCDHGA8, EVI2A, PSG5, TBC1D8B, GP1BB, PDE5A, UPK3B, ARPP21, LMO7, NFATC1, SLC37A2, ORM1, FAM24B, ATP1B3, B3GALNT1, OSR2, FOXL2, STK40, CXorf58, GLB1, TRAM1L1, ZNF343, PAPPA2, SNRPN, OR10H1, SIAE, LANCL3, GNG13, CDKL5, CXCL5, ATP2B2, OR4A47, TMEM174, DPEP3, RBMY1A1, DDX53, SERINC5, QRFP, H1-7, TUB, CERKL, AGXT2, PIGZ, SERINC4, TBX2, VHLL, ADAM22, FOXD4L3, SCARF2, TAS2R13, DNAH12, SYCE1, SPOCK3, CR2, KLRC1, PROKR2, AZU1, IFNA2, TCIRG1, UROC1, CGA, OR8B2, ETV5, GPR31, C7orf57, NLRP12, GALP, C8G, ZNF703, PI3, MLKL, ZNRF4, CAMKK2, MMP20, THEM6, PCDHGB5, LY6H, DLEC1, TGM4, OR56A1, CYP19A1, TMCC3, HLA-DRB1, RCAN3, TMEM232, MYOC, KLF17, RASGRP4, FOXA2, ADH4, SLC43A3, LTC4S, LCT, SHOX, PCSK9, ASB7, NIM1K, ERAS, DPPA5, PDE6A, NKX2-1, PIWIL2, FGF19, OR13H1, KLK5, UTY, PPP2R2B, UTF1, GH1, PDE8A, PGAM5, OR4M2, EIF1AY, FAT2, EPPIN, CPNE7, ALG11, CBX4, SH2D4B, ARRDC2, DPP8, OR6M1, KIAA1143, MC4R, ASCC3, OR8U9, SERPINB2, ADPRH, GJB2, NBEA, TAS1R3, KRT80, USP9Y, FDXR, OR1L6, BRDT, TSKS, AJAP1, IQCN, OR6B2, CXCL8, TAF1A, NLGN4Y, QNG1, TRERF1, GCGR, PNLDC1, SPMIP6, ERCC8, OR4C11, DENND1B, HCAR1, TBC1D28, ADCYAP1, PRDM13, HLA-A, DKK3, KRTAP4-7, ARRB1, PDE11A, DNMT3A, SELENOP, ELANE, TBX1, KLK9, RBM46, CTSF, SPMIP4, SLC25A31, TEX14, ANKRD34B, TMEM52B, VWA1, TMPRSS6, IL36B, HPDL, INSL6, RNF212, OR4D9, DPP7, RTBDN, NKX2-4, GET4, CLC, EID3, SPDYE1, MMP10, GALR2, HPN, CGAS, C1S, NDUFB4, REG1A, PKLR, FCN2, SIGLEC10, DDR2, CUX1, ARHGDIG, CD19, KCNK9, NKX6-2, GP2, CTNNA3, OLFM3

Column: Table_1.XLSX-dataset-Unnamed_12
Genes (272): GRIA4, PCDH8, RRAD, ZNF639, APOLD1, MAGI1, ZNF75D, PPFIBP1, DKK1, HNF4A, GTF2H2C_2, TEKT5, MACROD2, AKAP19, FLG, KRT15, NLRP2, SUN5, ZNF774, SRSF10, TNFRSF19, NUDT4, SLC12A3, TBL1Y, TFEC, TAS2R16, TBC1D3C, ZFP14, SNX9, RAI1, ZXDA, FBXO48, DNAAF4, HMCN1, FAHD1, APOBEC3H, GNGT1, PDE4B, MADD, FAM13C, TRIM6, PYROXD2, AMER2, DNAJC5B, NKX2-4, PGM5, TRIM4, ASB5, CDK11B, ESR1, ANKHD1, GASK1B, TFAP2A, ARAP1, ADORA1, GFI1, HNF1A, SLC23A2, MNX1, ZNF451, HS3ST1, RNLS, APOA1, TLR7, CATSPERB, ARSD, MAP2, KCNT2, C8orf74, ANGPT2, RERE, LHX2, GSTA5, F10, MACROH2A1, KCNIP4, KLF7, DST, RPGR, BHLHE22, ADGRF1, CCDC87, KCNJ6, HLA-DQB1, TOPAZ1, MARCHF10, SELP, HOXA2, VTCN1, CATIP, AIFM3, BCL7A, PIKFYVE, CYFIP1, PAGE2, PPP1R3A, RLN1, CYTIP, SLC26A5, DENND2C, CDH6, MAGEC3, TMEM88, SLC16A6, TMEM121, TRIM63, RAB41, KALRN, CCDC92, SPANXD, TCF21, GPR149, SAMD5, KLHL34, WIPF1, MS4A3, OR13C5, CEP63, HR, CERKL, GAB2, SLC7A13, EIF4G1, TRAPPC13, PCDHA10, SLC25A32, OR8B3, SIGLEC5, GPER1, PMFBP1, BAAT, OR10K1, MAGED2, OR2M5, PDE8B, ZNF771, CCNE2, C1orf146, HSD11B1, OR6X1, NANOS1, ZNF280D, CHKA, XKR7, THNSL2, MYBPC1, SYNE2, HOXB7, MYOM2, NBPF15, MIA, ATP6V0A4, AP1AR, CHCHD2, ZNF667, CES1, PRDM12, XCL2, NEUROG3, ASB9, KRTAP2-4, BGN, XRN2, PTP4A3, LRRC37A3, P2RY8, OR2H1, TPPP3, SCRG1, TERF1, PLEC, NWD2, KCNC2, GPR157, LTBP4, BEND2, CGB2, LRRC36, SOHLH1, MS4A13, CSGALNACT1, SPAAR, RLN2, RFPL3, PDZK1, FAXDC2, MEI1, TSPYL5, SLC60A1, CDK18, OR51A4, ARHGEF4, NR2F1, ZNF214, ZAR1L, DLX5, INPP5F, IL6R, NCAM1, UACA, LCE3B, ZNF479, GRP, KCNQ5, F2RL2, LHX3, OLFM4, SACK1A, HMX3, KIR2DL5A, ATR, SLC6A1, SMIM11, BCAS1, PTPN20, ZBTB16, TTC39B, BOLL, ZNF710, PRND, PPEF1, RFX3, IL9, PROS1, SMKR1, CCL11, CD36, CFH, ZDHHC13, LRRN3, NPBWR1, CACNB4, FRMPD2, SLC9A6, TM4SF19, ING1, ZNF558, DNAJC6, KIR2DS1, IFI27, SIX3, ENOX2, FOLR1, SCN11A, SIGLECL1, POU2F3, SMPDL3A, PRR20A, AKAIN1, SLC6A4, VSIG1, RFPL2, PRR32, GRM3, RGPD1, RPL10, SCGB3A1, TAS1R3, OR5P2, WLS, GRAP, TRPM3, S100A3, VPS13B, CLEC12A, ZNF41, SEC24B, CNIH2, OR13D1, KCND3, NR2E3, HSP90AA1

Column: Table_1.XLSX-dataset-Unnamed_13
Genes (153): WIPI2, H2AC14, SLC16A1, CCR2, PIGN, PROKR1, HLA-DRB5, ZNF658, EPPIN, OAS1, KRTAP5-7, LILRA5, RPE, H4C4, HRCT1, FBXW11, FAHD1, ZNF439, KIR2DS5, DPP8, OR9G1, TMPO, ZSWIM2, RAB40A, ALX1, HIPK3, CDH7, MARCHF8, HLA-A, CASP1, IKZF1, KLF14, LMO7, VEZT, SLC17A9, DEFB119, PHOSPHO1, FCGBP, KCNC4, C11orf58, COPS2, EQTN, MS4A10, RASGEF1B, MGAM, GSG1, OR2V2, OR2D3, PCDH11Y, MYO1H, CDY2A, OR52I2, YY1AP1, RBM46, TEX13B, TBC1D8B, OPALIN, BICD2, LATS1, LRRC3B, TPD52, OR4N4, MICAL2, THEM6, A1CF, XYLT1, CYP4X1, IFNE, VCX2, CXCL11, PLA2G4D, KLRF1, PKIB, STEAP3, AADAT, MAGEA9, HOXC12, ZAR1L, SCNN1G, CES1, G0S2, MOB3C, LIMK1, APOBEC2, KRTAP19-5, PRR23A, CAPN8, ADAMTS14, NLGN4X, PRSS48, CNTNAP3, PIK3R1, TCF24, MAPK8IP2, OR10A5, IDI2, RP1, SEBOX, NDUFAF5, H1-8, SPANXN5, CDH17, ZSCAN5B, IFIT1B, UNCX, C1QTNF1, THRB, SNX14, OTOA, PPP1R3B, ANO9, SNX16, MRGPRX1, EGFL7, CCN6, TENT5C, NCKAP5, ACSM3, SDR9C7, TNN, SLC26A5, OR10G7, SCART1, ACADL, WDR47, RPS4Y1, OR8A1, PCDHB5, CCL11, MS4A8, LDB3, LOXHD1, PCDHGA3, CSH1, OR11H6, ZNF846, STEAP1, OR10W1, KRT19, CLDN18, OR5M11, FOXA1, DENND4C, KIAA1143, GPR85, SPATA3, PIF1, KRTAP4-7, OR4K17, SH2D3A, USP31, RRP7A, MME

Column: Table_1.XLSX-dataset-Unnamed_14
Genes (325): NLRP12, PAX8, FUT9, CHRNA1, CLIC6, TM4SF5, ZSCAN10, STEAP2, HOXA2, USP43, DLX1, SPANXN3, ERMN, IL22, NR4A3, CFAP43, ARHGAP8, HR, GLS2, HOXB7, CTXN3, TDRD10, NLRP8, TUBA3D, CILK1, GIPR, NHSL2, CFAP300, KCNQ4, GALNT1, ANXA7, TFEC, KLK9, OTOGL, DDX31, GUCY1A1, TRPC5, RANBP3L, TESMIN, TMEM219, CTHRC1, ACTL9, KRT80, PRAMEF9, LXN, GRIK4, WFDC9, MPZL2, FN1, ATP2B3, SLC11A1, CRCP, ST6GALNAC1, MYH14, RBM47, C3orf18, MIGA1, SEZ6L2, HEY2, KCTD16, OR51A2, PMCH, TSPO, MCTP1, RAB41, ACTR3B, TMOD1, HLA-DMB, PGAM2, LAMC2, HOXB2, SH3TC1, SLFN14, MBOAT1, GSTA5, CIMIP2A, TNFAIP6, NPTX1, DLX5, WDR72, CUX1, CLDN5, MGMT, MYT1, LAIR2, SSUH2, SLC12A1, MAGEB10, SPAG11B, KRTAP27-1, KCNIP4, PRRX1, FANCL, TKTL1, RETREG1, HAUS1, SSX5, SLITRK2, COL1A2, PIAS2, ZPBP2, S100A11, ACSM6, MS4A6A, COMT, RASL12, CCDC30, OR8U9, HOXB5, SEC24B, N4BP2L1, SLAMF7, C1D, TMEM232, CD55, LCE1E, MAML1, CGB1, COL1A1, NFE2L3, RIC3, LAMA3, CYP26A1, TAS2R9, CD69, XAGE5, LIG4, CLEC7A, POPDC3, VSX1, MB, FOXRED2, KCNE5, SLC13A3, ANKAR, TANK, ENO4, IL1R2, MPP4, WNT7A, ATP2A3, TUBB4A, CACNG5, FBXO32, DBX2, GPX7, SPAG8, OR5M10, CCL3L1, WDR49, FZD6, CNGA3, FGF21, RGS9, VRK2, GJA3, NHLRC1, F2RL2, ACVR1C, MRAP, BIRC7, PRDM12, CFAP52, DPP6, MAP7, SMPDL3A, H2AC7, MYO15A, OR4Q3, FOXG1, SHOX, BRDT, OR2Y1, GNG8, CTSC, ANO1, GPR12, FLT4, NEUROD2, PCDHB3, MS4A13, PLEKHG5, WFDC8, OR56A1, ZNF780B, EML1, TRIM6, RNASEL, APBA1, PAGE1, FBXW12, ITGA2B, LYPD5, CHAT, IL4, OR52N4, WNK4, DIO2, KCNMA1, MIA2, SPTB, TNMD, LCN6, TPTE, SLC26A4, ANKRD45, CCK, BMF, PNPLA5, CPB2, RPS6KA3, HAMP, ZIC4, FXYD5, CH25H, RICTOR, HIPK1, KRT18, CD300LF, ZNF443, SH2D1B, MFAP2, ZNF85, SELL, PLD3, HAS2, RRH, CRYBB1, DEPDC5, GABRA4, ROS1, BBS7, ITIH5, C6orf118, NFASC, SCGB3A1, SELENOP, MAGEA2, LMX1A, DEFB134, GLT8D2, EDNRB, AKAP6, SOWAHA, NPPC, C3orf22, TEKT4, PYGM, BAIAP3, WNT3A, NOD2, PRDM2, HNF1B, GALR3, ANKRD55, ZNF41, H4C6, MYO7A, PLIN1, HLA-DMA, HSF4, OPRPN, BAGE4, RGS1, LRRC2, MAGEA1, PDC, ANOS1, ITGAL, CLIC3, BDNF, SRC, TBX2, TTN, CPNE8, CCDC60, CCDC83, TRIM73, TRIM10, HOXD1, SYN2, HDGFL1, PPEF1, PAPPA2, CYTL1, TAFA1, NR1I2, FSCB, TRIM43, SACK1C, TICAM1, SAXO6, HBS1L, ACKR4, COL4A3, HOXB8, TBX20, KLF4, HSPA2, APOA5, FBXO17, HOXB3, ACOT7, MMP23B, NGEF, OR4K5, SP140, NEGR1, MMP12, OTOF, RNF32, PJA1, ERP27, ACAN, FPR1, PTGIS, MAGEB4, LCE3A, GNAO1, FCRL1, ACSL6, AMPD2, TAS2R16, SLC22A7, PNPO

Column: Table_1.XLSX-dataset-Unnamed_15
Genes (164): UNC13B, PLS1, ERC2, DUOXA1, ALOXE3, MYL3, LCN9, WDR17, BARHL2, MOGAT3, RASD2, NNMT, NUP62CL, PMEL, ASIC4, ZMAT1, PRND, HAND1, MEGF11, SLC51B, HAS2, CDKN2B, PRSS50, IL7R, SYCP2L, PCDHGA3, MLC1, SEPTIN3, AMPH, ANO5, CACNA1I, LINGO3, RAX, ANPEP, FREM2, SULT2B1, LUZP2, NDNF, STOX1, CCKBR, GABRA3, CABP1, FMO2, ESM1, AK7, GLB1L2, CACNB4, INPP5D, CLIC5, PADI3, AIM2, KIF21A, ABCG2, SYN3, GPM6A, RASL12, SERPINA3, CCNJ, ADGRB3, HMX1, PTH1R, STAB1, GRIA3, TTLL10, GDF7, CDH6, SYNPR, VWF, SLC8A1, CLDN1, MGAT4C, TBX15, HOXB6, BEND7, MSX1, LRRC3B, THRB, UBD, INSRR, BNC1, FMO1, NRXN3, ALX4, RASGRP1, GBP2, SLCO6A1, DPP10, NCAM2, SERTM2, PLEKHH1, GDF6, FUT5, VIP, COLEC10, DRD2, USH1C, NFAM1, TBX18, GNAL, TBR1, ABCB4, GATA4, PCDHGB7, IKZF2, DUOX2, RGS4, KCP, GGT5, HOXB8, ADRA2A, SSTR1, TSPOAP1, OSCAR, TSPAN2, ANKRD33, SOX17, SRGAP3, PITX2, LRRC15, CNTNAP2, MYEF2, NKAIN1, RAB3B, PHYHIP, HES2, MAL2, TCF21, EGFL6, LAMA1, HAAO, KIF19, FOXA3, COL6A6, SHC3, MYO3A, HAND2, CPXM2, PRSS57, ARHGAP20, RIC3, STEAP4, PODXL2, CHGA, PTGS1, NKX3-2, NCKAP5, ISL1, MMP28, FXYD5, S1PR5, CMTM5, PPP1R1A, VSX2, DUOXA2, RNFT2, MMP10, CHMP1B, JADE3, NKX2-3, F11R, LRP2, PITX1, TNFRSF1B, SUCNR1

Column: Table_1.XLSX-dataset-Unnamed_16
Genes (186): NKAIN2, PARVB, SLC6A11, BMP8A, XIRP1, ARHGAP31, PCDHGB5, NAV3, DPYSL5, FABP4, FIBIN, TLL1, SPX, CLEC14A, NFIC, IFI16, PCP4, GLDC, COL6A2, SLC24A2, PLPPR1, TP63, PCDH1, CSRP1, OLFM1, GABRR1, TXK, MYRIP, NTN1, SMARCA2, ITGA1, PVALB, ELN, TNMD, INHBB, DYNLT3, INSM1, KCNJ3, HOXC10, BICC1, PDE3A, WNK4, COXFA4L2, CCDC177, PGCKA1, TNNT2, ACP3, CTNND2, PDE8A, KLF5, EDIL3, ABI3BP, EBF2, EFEMP1, ARHGAP24, MMP17, KCNIP1, HOXD10, TMEM132C, COL3A1, BRSK2, PAX8, BDNF, ANKRD7, PCDH17, FAM20A, ARHGAP10, FAT3, ZFP57, LAMA2, THSD7B, ANXA3, PTH2R, OGN, EMILIN1, PZP, MMP13, SST, LRRC4B, MTUS1, KCNH2, SFXN3, CFHR1, LIPM, COL6A3, LYPD1, ADARB2, TIMP1, EFCAB13, PARVG, NUP210, NDST3, LMX1B, MGAT4A, EHD2, HCN4, PAMR1, WIF1, ANTXR2, SLCO5A1, GAB3, PRDM12, SEMA3D, HTR3B, LRRC7, COL5A1, NR3C1, SRPX2, MOXD1, VGLL3, A2M, ADGRF1, RWDD2B, SLC1A2, KCNH1, COL21A1, DEFB115, PCDH15, MASP1, PLP2, TFAP2B, COL12A1, SALL3, FAM124A, TRPM1, SNTG1, CMYA5, CCDC125, PDE7B, TBX18, TNC, KCNJ5, NPAS4, KHDRBS3, SPOCK3, PROM1, COL16A1, EMX2, STING1, CD24, BARX2, CLSTN2, DUSP8, DMRT2, PLEKHA7, ARAP2, MGP, MFAP5, PLXDC1, ZNF804B, ADAMTSL3, MYMK, TMEM215, AHR, LMNA, DENND2D, IHO1, GALNTL6, ANKRD22, TMTC1, PRDM8, MLIP, NUPR1, MRAP, ATP2B3, PDE4DIP, SYT6, TSPAN2, ELAPOR1, DSCAM, CFH, NFIB, CSMD3, KCNC3, NFIX, ARFGEF3, LRRC61, STEAP4, COL6A1, SRRM4, GC, LPL, GARNL3, PCDH20, ADAMTS19, HSPB8

Column: Table_1.XLSX-dataset-Unnamed_17
Genes (681): ZNF229, PIEZO2, KCNE4, RGS1, HLA-B, RPH3A, MYL11, ASPN, LRRTM3, CHRNA4, STK32B, CDH8, THSD7B, ADAMTS12, MYO16, CDH13, PRKCG, PRLHR, PDYN, KCNJ16, SCN7A, CPLX1, NUP210L, NTRK1, HOXB3, KIF5A, NKX6-1, GNAZ, PLA2G4A, TRH, ZFHX2, PODN, IFIT1, C6orf52, SYBU, RAPGEF5, LGR5, IRS4, PSCA, MYO7A, PAX8, GASK1B, RASGRF1, SPINK5, CELF5, SYTL2, EPHA2, HOXA7, ACTL6B, TFAP2B, ONECUT3, PPP2R2B, SPATA24, TMEFF1, CAMK2B, NREP, SLC18A3, NRSN1, MTMR7, MT3, SCRT2, PPP2R2C, XDH, LMTK3, LHX5, GSX1, DDC, CDH23, LIF, JAKMIP1, NECTIN4, TWIST1, HOXD10, NEFL, GREB1, IGFBP3, PCDHA3, ALPK2, MYOF, BSN, APC2, SI, CEND1, NYAP2, GNAO1, CMTM6, NKX6-2, SNAP91, HCN4, SHH, NIPAL2, MFNG, MYO5A, DUSP8, KITLG, CNTN6, TRIM67, SYT5, HOXA9, GPR39, REV3L, TRPC5, TACR1, WNT7B, GUCA1A, MMP15, SERTM1, MKRN3, PDK1, MCF2L, TUBB4A, BBOX1, CALCRL, PEG3, COL14A1, SLC32A1, TNFRSF6B, LRP2, CA9, DIO3, RBFOX3, APOBEC3C, KCNC2, SLC7A11, SP140L, C22orf42, SCN2A, CADM3, IQCH, PARP14, OGN, XPR1, SIM2, CCNA1, ARHGAP42, SV2C, SNX10, TRIM22, SPON1, RXRG, RGS8, SGSM1, MYO3A, SNRPN, KCNJ9, CCN2, SEMA3C, PRDM1, NAPB, UNC5A, EFNB2, CFC1, NFASC, AMIGO2, CHRNB4, TMEFF2, HABP2, LGI3, CDKN2D, HOXA2, SYT13, SOX14, COX6B2, ABCA8, SHC3, TTLL9, ZSWIM5, F5, SAMD5, ALDOC, CALB1, HHIP, IGSF10, ZNF558, HMX2, PCDHB8, SNCB, TTC6, CORIN, HOXB6, PTPRN2, SRCIN1, POU3F3, MLXIPL, TBX15, MYL1, GBX1, LRP8, ITPRIP, ZIC1, CD70, NXPH3, LMX1B, PAMR1, MGP, HLA-DQB1, RGS7BP, FOSL1, CDKN1A, GOLGA7B, ONECUT2, PBX3, CNTN2, HPCAL4, IGFBP7, ART3, NRGN, EGR1, PFKFB4, PAX7, SLC16A12, RASGRF2, IL3RA, FGF19, NSG2, MMP24, GPC3, PCDHB5, NECAB2, BNIP3, TLL2, ST18, SPARCL1, CAMSAP3, CFC1B, ZPLD1, RBMS1, RHBDL3, SCN1A, DNAH17, UNCX, SVOP, PODXL2, DEFB123, SRSF10, ARK2C, MAST1, FUT3, HOXC8, ELAVL3, KIF26B, INPP5D, ATCAY, PAPPA, COL25A1, HOXC6, PPP1R1C, FIBCD1, IBSP, FRZB, DRAM1, DOCK7, CLEC18C, CLDN3, MYO1A, ARHGAP36, UNC5C, PGF, SLC25A34, GATA3, LINGO3, EPPK1, EBF2, DRD2, SORL1, A2M, PDGFB, NPTXR, SLC2A3, PPM1E, SPTSSB, DACH2, PRPH, NEUROG2, RASSF7, PKD1L2, CYP1B1, PCDHA2, MYOM1, FOXA1, CDH6, HOXB5, NLRP9, HRC, GPR21, LLGL2, RAB3A, MYCN, CD248, ITIH5, GPR137C, HOXA10, THBS1, SLN, HPS5, FOXA2, INA, ZNF717, HOXB8, PTCHD4, RFX2, SLC60A1, MOXD1, HOXC9, FABP6, GP1BB, KCNQ3, GRIK1, PLD5, TFAP2A, ADCYAP1, TFR2, TIMP4, FGF1, STEAP3, HILPDA, HOOK1, SH2D3C, KIF21A, PDE2A, ALCAM, NOVA2, NTSR1, ENPP2, GPR158, KDR, SLC35F1, CFLAR, PAX3, PCDHA9, KCNH6, ANGPT1, ACSBG1, IRAK1, FUT9, PCDH15, RERG, STMN4, FAXC, SLC5A7, PATJ, IAPP, DENND3, HOXA3, TNFRSF10D, DTX3L, TLR4, RAMP1, CDH22, CAMK2N2, ELAVL2, DSC3, PI16, PCDH17, SAMD9, GNG3, RALGPS1, RAB6C, NPY2R, CD109, KIF21B, BCO2, CHRNB2, HOXB7, KCNJ2, SLC8A1, HMX3, TFF3, CYTL1, SLC7A2, PIWIL4, LMO1, ABLIM3, EFR3B, TPSB2, PTCH1, CAMTA1, PTGER4, WFDC1, CRISPLD1, ZNF578, CCDC198, NFATC2, GSTM3, IRX3, RTN1, LMO3, FST, ETS1, FREM2, P2RX3, CAV2, HTR7, ADAMTS16, FSIP2, KLHL1, FAS, TFPI, CA10, GPR22, GDF10, APOD, TMOD1, VEGFA, KIAA0319, CELF3, GDNF, ACTC1, HCN3, RAB27B, PCDHB7, CHRNA2, SLC1A2, MALL, BRS3, SLC6A5, PPP1R27, PXDNL, LHX4, HECW1, NGEF, RIMS1, ITGB4, HOXB9, COL12A1, ADA2, NEBL, TOX2, OR2L13, GBX2, GRIA4, CYRIB, ADD2, CBLN2, LHFPL4, TUBB8, SYT1, ZNF560, CD200, EMB, UTY, PTPN20, GRHL3, TPPP, VXN, HPCA, CCDC73, FIBIN, ZIC3, ZNF300, OPRK1, ADGRB3, PI15, PAX2, KSR2, STMN2, SULF1, ELK3, LHX6, EDNRB, CTSO, ARHGAP33, COL8A1, DKK2, LHX9, CHD5, EDN1, PCDHA1, GDF15, MRC1, TTC9B, CELF4, ZDHHC19, NMNAT2, NDRG4, RCOR2, NXPH2, TEX35, CDH1, ICOSLG, NALCN, SETD9, EDA2R, HAS2, SHANK1, CHST9, MAP7D2, TUBB3, RGCC, FOXC1, LRRC55, CALY, TTBK1, CAV1, EMP1, TFPI2, HOXA5, TAC3, PPL, PAH, CSDC2, TH, OLFML2A, TMC5, CRH, INSYN2A, GPRIN3, FGF14, CSRNP3, ANO3, FAM131B, POU4F2, DCHS2, HNMT, ADARB2, HS3ST5, DLGAP3, EN1, DUOX2, MAB21L2, MYOG, SYNPO2, IL13RA1, PDIA2, PAK5, NKX2-1, PAK6, IGF1, DCDC2, SEZ6L, HOXB4, LPAR6, KIAA0408, SCN3B, CPNE4, MAPT, TMC3, SMPD3, CPNE5, NRXN1, HMCN1, INSM1, ST8SIA2, TMEM74B, ADAM12, PCSK2, SBK1, ARHGDIG, ACAP1, ATG9B, ACSL5, ADAMTS5, PRKAR2B, GRIN1, EBF3, VGLL3, TVP23A, SOHLH2, WIPI1, GOLGA6A, MTCL3, COL6A3, FAM117B, SMOC2, RIC3, SLC12A5, NTN5, RUNDC3A, NOS3, NKAIN1, FOXF2, PKIB, MSX2, NTN1, AMPH, SIX1, CNTNAP4, LRRTM2, TOX, NELL2, SLC17A6, SLC22A15, LGALS1, FBXO41, ACTA2, KLHL41, TP53, POU2F2, ITGA1, FOXB1, SIX2, APOL6, PLCH2, PSD2, RUNDC3B, FLI1, KIF3C, IGSF9, ADAMTSL1, DUSP6, KCTD4, SPATA13, RUBCNL, WNT8B, PTGER3, PPFIA3, ADGRG1, SP5, OLFM1, CALHM5, FOXD4L5, PLGLB1, POSTN, VSX2, CLEC4C, NPIPA5, LUZP2, PCDHA6, ASNS, CPA2, MYO5C, CFAP69, MXRA5, INSRR, LRRK2, PAX5, DNAH3, CADPS, CLN3, BRSK1, CLEC3B, RSPH4A, EXD1, NXPH1, IRX5, GRIN2D, ITPR2, NEUROD1, LHX8, SCRT1, SCG3, HOXC4, HOXB2, GRIA2, CAMKV, GFRA1, AP3B2, CYP26A1, GPR85, ATP10B, SYNGR3, TSTD1, SPTBN5, SGPP2, FAM219A, CXADR, CCDC81, REM2, PSD, KCNA6, CRACDL, HOXC12, UNC79, TNMD, NKX2-8, IQSEC3, SCN9A, TMEM196, COL23A1, RIPOR3, AGT, EFCC1, HS6ST3, CARMIL3, LHX1, TPH2, GDAP1L1, NEGR1, GRAMD2B, TMEM179, GNG4

Column: Table_1.XLSX-dataset-Unnamed_18
Genes (455): SLC22A4, ACTR3C, S100A11, RCN3, MUC16, BCAP31, GPNMB, MYH2, IDO1, SMAD7, SLC43A3, SHC1, CAVIN1, NMRK2, TGFB1I1, TGFB3, ELOVL1, FDPS, ENPP2, ENG, ZNF667, DLX5, COL5A3, COL24A1, ANPEP, ZNF106, PIGB, TGFBR3, ARMC3, CD55, FXYD1, CCDC163, SVEP1, NRIP2, TEAD4, FKBP7, GSTM1, SLC35F2, NMRAL1, H1-3, SGCD, COL4A1, TRAF7, ALG10B, GP1BB, BMPER, ROR2, NQO1, NAALADL2, ANAPC4, CCDC69, ADAMTS17, GLIS1, NCOA7, PLA2G3, SMTN, SGK1, COL22A1, HOXA11, TMEM119, PDGFD, H4C5, COL1A1, TM4SF1, SYNE2, COL11A2, FYCO1, PYGM, CD248, COLGALT2, OLFML2B, TNFAIP6, SLC47A1, ADGRF1, DCN, COL6A3, TPCN2, TRIM63, FANCB, PAPPA2, MT1E, PKIB, ENPP6, EPHB4, SLC2A14, RUMY3, SERTM1, MFAP5, STAG1, COL1A2, COL4A5, H3C4, LHFPL2, CPVL, TRH, HIPK3, CMTM5, ARHGAP10, DUSP5, LRRN4CL, JPH1, KANK4, KANK2, CD38, PRDX6, H2BC11, SMOC2, PLSCR1, KLF4, IL1R1, SAMD4A, TRAM2, SNAI2, LMNA, TFEB, CTSH, PI4K2B, IGF1, OMD, INPP4B, ANXA11, SLC44A3, COL21A1, H2AC8, PDGFRL, ADAMTS14, ARSJ, GRM1, CXCL14, WNT5A, IP6K3, HAS2, CEMIP, H2AC18, THSD7B, RNF20, MT2A, ITGA1, TBX15, METAP1D, SH3PXD2A, CDC6, UXS1, NID1, SOCS3, SLC39A4, MFAP4, SLC71A2, GUCA1A, ABI3BP, CBFA2T2, PIEZO1, FRMD6, FBLN1, SEC16B, GLT8D2, PDE5A, CRYBG3, RIOX2, AFAP1L2, ERG, LUM, DPT, KLF2, TRPM8, SPTLC3, KRT75, UTP20, PRKAG1, DIAPH2, MYLK2, TGFBR2, MME, AHR, CRISPLD2, RERG, SHFL, MOS, F2RL2, PTHLH, KIAA0232, KLHL30, DMPK, UAP1, ITPRIPL2, COL4A3, CCDC3, MYL12A, SLC17A7, SERPINF1, HSPA2, DHX37, FILIP1L, CEBPA, LOXL2, FLNC, COL16A1, MYH3, CTSK, MCU, CSPG4, WNT11, B4GALNT3, TNS3, CAP2, AFF2, COL14A1, LPAR1, PTGFR, RASL12, SIGMAR1, LCT, CYP1B1, ADGRD1, POLR3B, MSC, WWTR1, GRN, ESYT1, APTX, KLHL41, IQGAP1, MUSTN1, EDNRA, TTC39B, LHX2, SERTAD4, FAABTP, ADGRE5, MSRB3, WIF1, SRPX2, ESD, PCBP3, EVC2, LAMA2, CIITA, CTSC, H2AC7, IL1RAP, NEK9, ANXA1, EFEMP1, TDO2, SNURF, TMPRSS13, ALDH1A3, KYNU, CSGALNACT1, TMEM38B, OSR2, HLA-DMA, NIPAL2, GGCX, FAS, TMBIM1, TMEM109, KCNS3, BNC2, SOSTDC1, H2BC21, MT1M, MBNL3, H1-2, AXL, ITGA4, DDIT3, FAM153A, SLC29A1, RAP1GAP, TMTC1, RUMY1, P4HA2, MYO10, KLF5, FAP, FOSL2, FGFBP2, OGN, ARHGAP17, CMKLR1, TNS2, IFITM3, LRRC39, FSCB, KIAA0040, FGL2, C5, CDH11, TRPC6, BGN, OLFML1, GAS1, VILL, ADISSP, VSIG1, HTRA3, MMP2, MYO18A, H3C10, ARHGAP29, ABCA8, ARHGAP18, OLFML3, RUMY2, HOXB13, HHIPL2, ATL3, FABP4, TRAK2, PTGER4, CFH, TPM1, XIRP1, ID3, PDGFRA, CALD1, SMARCC1, WDR33, COL3A1, STARD8, PMP22, POSTN, IGFBP4, PCOLCE, ARHGAP24, ACTL8, BDKRB2, SIRPA, PLEKHA4, ENPP1, BARX1, CARD6, FBN1, COL12A1, MYF6, SLC30A3, KLHL5, LRRK1, SCIN, PPP1R3A, MT1X, C17orf107, VGLL3, PRDX4, PDE4D, NPIPB15, GPD1L, TRIM64B, P4HA3, C1S, ATF5, CYB5R1, PALMD, TLL1, NOS1, MYC, MAP3K6, SMARCA2, GHR, IFITM2, NPNT, ELP1, GRAMD2A, SNAI1, ANTXR2, DSE, GBP1, FST, SLC38A12, TIMP1, COPZ2, HLX, CDC25B, KHDRBS3, MT1F, PRRX2, CYBRD1, FAM135B, ADAM7, CCDC7, DSCC1, FER1L6, MACF1, KIF20B, NR4A2, MUSK, SP140L, NR3C2, OLFML2A, H2BC18, NIBAN2, HTN1, SBNO2, POGLUT3, ADAMTS5, VCL, RNF135, SYNPO, SVIL, C7, B4GALT1, ITM2A, ABRA, C1R, TBX1, PITX2, LDB3, CYB5R4, FGFR4, OSTC, SIX2, MYH15, PGM5, MGP, ITGA8, ANKRD29, NPTX1, FRZB, CYTL1, DDR2, NCOA1, EMP1, DSN1, MSANTD2, PGA5, CD34, NNMT, PTPN14, OGG1, YBX3, MATN2, SEMA3G, HIPK4, ANKRD44, MSX1, CNTRL, JDP2, FGF7, HMCN1, SLC16A4, SETD7, GPX8, HMX1, MRTFB, LAMB1, SLC25A24, GIPC3, CPS1, GUCY1A1, MT1G, CDKN1C, LGALS3, TNMD, RASL11B

Column: Table_1.XLSX-dataset-Unnamed_19
Genes (118): MT1E, FAM107A, CD247, RAB18, LMO1, SLC9A6, CYBRD1, S100A6, HLA-C, TXNL1, EHHADH, GSTT1, GAD1, PRKD2, IFITM2, ZNF736, DLX5, GABBR2, HTR2C, PTH2R, FOXG1, H2BW2, RBM3, TAC1, ZNF280D, PDK3, MT1G, NLRP2, MPPED2, PCP4, IGFBP3, NKX2-1, LRRC61, OLFML2A, ZNF37A, COL1A2, MT1A, ZNF578, MAOA, ANO1, EFCAB13, ANGPTL4, IFI27, WSB1, KCNA1, A2M, RABGAP1L, ANXA1, NNAT, NRF1, PCSK1, MT1H, PRR5L, IL33, CCDC9B, GPNMB, IGFBP7, MAP7D2, DDIT4L, TGFBI, LYRM9, BBOF1, EFHC2, EFEMP2, MT2A, CAV1, SLC25A36, LRRC3B, SST, MT1F, OR7D2, HTR1A, IFITM3, COMT, GOLGA8B, ARHGEF6, ECHDC2, SPARCL1, MT1X, FSIP2, COL8A1, EMP1, CES4A, NPY, ECRG4, CPQ, PSMB8, ZNF229, MYOF, CRH, LGALS1, PCDHA2, CFI, LHX6, CAT, NOXA1, SAP30L, TNC, ZNF717, CIRBP, ARHGAP36, DCBLD2, RIF1, FRZB, ACOX2, DPP6, DLX1, PLCXD3, C11orf96, OFD1, HGSNAT, HACD1, CDH6, BCAN, SART1, HLA-DRA, SPINK5, ZNF506

Column: Table_1.XLSX-dataset-Unnamed_20
Genes (648): CENPM, KIF4A, CENPN, ANGPT1, SMIM43, ATG10, H2BC12, PRSS35, PCSK9, HOXA3, ZCCHC24, H2AC13, ASPM, SLC16A6, SHCBP1, UPK3BL1, CIP2A, TMEM63A, ABCG2, LCAT, TEAD2, CYYR1, CYP26A1, TAFA4, MCM5, USP51, C1orf53, SLC17A6, HLA-E, HES1, HOXA2, TENT5B, OCLN, NEIL3, TKTL1, FAM111B, ILDR2, CHEK2, NES, PLEKHA4, SKA1, MTTP, MDK, IQGAP3, ENPEP, XRCC2, EMP2, RARRES2, PCLAF, CDC25C, OTP, PDGFRB, GSTM1, EPHB4, FGFR3, LRIG1, IRX1, MAD2L1, MTFR2, ADAMTS1, ALPL, PLIN2, TK1, VPS41, IFTAP, FOXB1, CCN2, LSR, PRKAR1A, PBK, GINS2, CDK2, CTDSP1, BOC, ZNF599, NCAPG, MT2A, RAB13, SACK1D, CEP55, NKD1, CTSV, ZC3H12A, SMC4, MYBL2, GMNN, ODAD2, RTKN2, KIF24, KIF18B, NFKB2, CDK1, SH3BP1, ENPP2, PHLDB2, BRCA2, WNT7B, CCDC69, PABPC4L, CCDC102A, TTR, CDC20, IFI44L, CKAP2L, FYCO1, SNX33, NEMP1, CDX4, PRTG, SINHCAF, DBX2, NHSL1, ZFP36L1, HOXA1, NEK2, PRODH, DYNLL2, FANCI, NHERF1, FBLN1, OLFM3, ANTXR2, LGR4, LFNG, BCL2L12, CA14, SUCLG2, NDE1, CCNA2, TFPI, L1TD1, GPSM2, KCNK5, EVA1A, BLM, SLC43A3, SPAG5, NOTCH3, HASPIN, CBX2, MAB21L2, CD9, FERMT1, H2AC11, NUSAP1, ZNF135, ERCC6L, ZNF367, SPARC, TPM2, CDCA8, PAX3, LCTL, CDH8, RAB34, TRIM71, KIFC1, ITGA2, DTL, TAL1, DPPA4, KCNJ8, IRX5, TOP2A, CDCA7, ECT2, C6orf141, FOXD1, MT1X, CD44, SNCG, PIF1, ONECUT1, MYL9, ALPK2, MAP1LC3C, SHOX2, CKS1B, LITAF, ZWINT, PROX1, ACSS1, PEX5L, ITGB5, ZC3HAV1, PENK, PON2, PPP1R1A, QPRT, MXRA8, OLFML2B, ID3, CENPF, CDC14A, TFAP2A, TRABD2A, LIN28A, ARL17B, PHOX2A, FREM1, SLFN11, BRIP1, HOXB3, EPB41L2, KIF15, C8orf34, ZNF594, LPAR6, TRABD2B, HES5, CA2, FGF18, MOB3B, OIP5, STIL, CENPA, PLA2G4A, BMP7, PCDH10, ANLN, GALM, FRRS1, CHL1, DOCK6, GYPC, PRR11, LDLRAP1, CDK6, CENPU, PAX7, HMG20B, FIGNL2, ESPL1, PLSCR1, EFCC1, APELA, SLC2A10, CHEK1, MMRN1, HOXB4, AURKB, PRKD3, ACAA2, BMPR1B, PRELID2, ATAD2, OAF, PCDH18, IP6K3, RREB1, EMSY, NTS, PTTG1, PALD1, SALL3, SERPING1, TTF2, HMGB2, DOCK5, GOSR2, E2F1, H2AC12, SOX21, LAMA1, EFS, SLFN13, LTBP1, HEYL, EFNA4, TRIM56, H1-5, CDC6, MSN, PRDM16, ZNF311, S1PR3, GIMAP4, EBF3, TMEM220, MTHFD2L, SDC4, LRIG3, H3C13, RBM43, PTPN13, AGTRAP, RFTN2, CMKLR2, SLC6A16, TGFBR3, GPX8, YBX3, SOX3, GINS4, LMX1B, TACC3, GBX1, TICRR, ADA, NID1, POU4F1, CHD7, B3GNT9, AURKA, HJURP, PHOX2B, INPPL1, CYBRD1, KIF20A, SIX5, N4BP2, OLFML3, EDNRB, PBXIP1, TCF7L2, ACTL6B, DNMT3B, HOXB2, ENOSF1, KIF14, ACTL6A, IRX6, CKS2, SYNJ2, TPX2, SOX9, PLCD1, KHNYN, RBL1, BUB1B, ADGRV1, TEAD4, FKBP5, FLVCR2, USP44, KNL1, HMGA2, ADAMTS12, SLC2A4, TEAD3, ITM2A, DDIAS, DIAPH3, CELSR1, PKN3, SMO, KLHL32, TYMS, ACBD7, SULF1, BHLHE22, EVC2, ANGPTL2, RAB3B, NOTCH2, MFGE8, FOXM1, KANK2, TCF7L1, NFATC4, ITGA5, CYP27A1, MELK, ZIC2, ACTA2, CCNB1, PARP4, MCM2, AUNIP, BORA, FOXJ1, PARP14, UTY, EPHA2, TROAP, TAF4B, RGS20, FSIP2, AEBP1, PLK1, SPP1, NEUROG1, MCM10, RNF212, UGT2B7, FKBP10, SKIDA1, BRCA1, PDZRN4, NEGR1, COL4A5, CTNNAL1, SLC45A3, NOTCH1, WWTR1, CDT1, FSTL1, LPAR3, RSPO3, TEX15, MCM7, NKAIN4, ESCO2, IKZF1, FABP7, HTR1D, IRX2, CDCA5, NR2F1, CCDC150, COL2A1, AIF1L, RAD51AP1, IRF7, KIF2C, PAPLN, SLC12A4, EVC, FGFR2, TNFRSF1B, SYDE1, FSIP1, CFAP126, PROM1, CDCA2, MYCBP, CHAC2, GREB1L, DHRS3, PARPBP, KANSL1L, GRTP1, PIMREG, PDPN, UBE2C, INAVA, MT1F, COL4A6, ZNF850, CHST14, SELENBP1, S1PR1, RFX4, IQGAP2, CPXM1, E2F2, POU3F2, BIRC5, DCN, H2BC18, AJUBA, OLIG3, HK2, CRABP2, TGIF1, YAP1, ADAMTS19, ZFP36L2, POLQ, HOXD3, SKA3, RAD51, TTK, TMEFF2, C1QL4, SLFN12, COL27A1, MT1E, GLMP, VGLL3, KIF18A, TFAP2B, SHISA3, KIF23, TMT1A, RGS5, H2BC13, FZD2, TNFRSF10D, HLA-DMB, CCDC8, SAMSN1, TRIP6, THBS1, SERPINA5, SALL4, CDC45, GJA1, TP53I3, SGO1, DHFR, SLC16A1, SLC15A3, HMCN1, RRM2, LRP4, MGST1, MT1M, CA4, MYO10, FAM111A, HMMR, EXO1, FST, CASP7, NUF2, CCNE2, SLC1A5, TRIL, TONSL, NMU, PLA2G3, DSCC1, DEPDC1, SGO2, DRC8, LAMA4, RASL11B, ORC1, NPR3, NHLH2, SFRP2, PRR5L, GAS1, MIS18BP1, IRX3, MCM3, NDC80, MKI67, F3, TGIF2, HS3ST3A1, SLC6A2, SLC6A5, NKX6-1, SLC2A1, UACA, GNG5, ANTXR1, SLC35D2, GSX1, HEG1, OXTR, VSNL1, BRD7, HSPG2, TRIM59, MYO1E, NCAPH, FAM181A, FAM89A, MFNG, KLHL1, NXPH2, RHBDL3, P2RX3, IGDCC3, TRIM48, FANCD2, PYGL, ENPP1, RHD, SMOC1, LUM, AASS, OTX2, GLI2, KIAA1755, CCNB2, GPNMB, NEFM, MTRF1, WDR76, TESK2, E2F8, NR6A1, DAZL, EGR2, FOXH1, PMEL, AGBL5, TYW3, ARHGEF39, COL3A1, ST8SIA4, LAMB2, GBX2, RAD54L, PLBD1, FXYD5, WEE1, WDR62, ANP32E, PREX1, STON1, CCDC80, PRDM8, IFT70A, SERPINH1, DLGAP5, SOX13, ID1, H3C12, CLSPN, RCC2, GDPD2, NKAIN2, FCGRT, ACSF2, IMPA2, ATP1A2, SRSF6, CMTM7, HSPB1, EXOG, CTCFL, CCND1, COL14A1, GTSE1, EFEMP1, FBN2, E2F7, LRAT, ARHGAP11A, EME1, TMEM123, IL4R, H2BC11, VIM, KIF11, ZFY, NGFR, CCN1, POU5F1, FGFRL1, ASF1B, CHST6, AK4, C1orf226, NRARP, LBX1, CTNNA1, SPC24, RMI2, MOV10, PAX6, SLC1A3, CENPE
